Paper: PMC12434399
Gene lists read by software from the paper's tables and supplementary files (Rummagene). Names were converted to human gene symbols, whatever the organism studied; row order is not kept.

Column: can-24-3854_supplementary_tables_suppst.docx-8-Protein_Correlation
Genes (104): RPS4Y2, DNM1, MUCL1, ATP1A2, SHQ1, VN1R2, RPN1, C5, VRK1, IFT122, ABCA6, SFXN1, TIAM1, ANXA7, PGM1, EXD3, S100A13, TGFBI, CLPB, FMR1, PSMB5, S100A4, ART4, MAT2A, EFCAB14, CA6, PSMA4, SPRR1B, RPL21, RAB3A, F2, LAMB2, EIF1AY, GLUL, DSG2, SBDS, CPE, BHMT, TRIM28, PDGFRB, UBA2, SEMG1, GNG2, IL10RB, CLTB, AIFM1, CHMP2A, ERLIN2, TGM5, CTBP1, WDR64, WDFY4, PYGL, XRCC1, HECW2, SCGB1D2, SLC3A2, SACM1L, AP2M1, SNRPA, MAP7D1, RBBP7, APRT, RNASEH2C, STK25, BGN, UQCRC2, IARS1, NSF, ALDH18A1, PNP, SYN1, AP1B1, LMAN1, HAL, MCM7, PSMD2, MCM3, KHDRBS1, DYNC1H1, PPP1R12B, TDRD15, NME1-NME2, WDR91, KMT2D, TUBB2B, SLTM, KARS1, PIK3C2A, ALOX12B, HIBADH, CCDC33, PDLIM3, RPL18, ARF4, DNM3, ERP44, ITPRIP, TFRC, MED24, ALDH2, C2, C1GALT1, APOM
